Paper: PMC6625213
Source: Rummagene, which extracts columns of genes from supplementary tables. Genes are given as human symbols even where the study used another organism, and not in the table's order.

Column: mmr-20-02-0995.nxml--Gene_symbol
Caption: by lncRNA CASC2, including BCL2, which is a well-known antiapoptotic protein (27,28), were identified (**Table III**)  Long non-coding RNA CASC2 regulated target genes associated with apoptosisBCL2BCL2A1PARP2BIRC3BAXMCL1BAK1CASP9CASP3
Genes (9): BAK1, BAX, BCL2, BCL2A1, BIRC3, CASP3, CASP9, MCL1, PARP2
